Paper: PMC11931650
Source: Rummagene, which extracts columns of genes from supplementary tables. Genes are given as human symbols even where the study used another organism, and not in the table's order.

Column: Table_1.docx-1-Items
Genes (12): ACTB CAT HMOX1 IL10 IL4 MUC2 NFKB1 SOD1 SOD2 TJP1 TLR4 TRAF6
